Paper: PMC7775584
Gene lists read by software from the paper's tables and supplementary files (Rummagene). Names were converted to human gene symbols, whatever the organism studied; row order is not kept.

Column: fmolb-07-600170.nxml--Host_gene
Caption: most up-regulated and 10 most down-regulated circRNAs according to fold change are presented in **Table 3**  Serial numbers, p-values, fold changes, chromosomes of origin, sequence lengths, and host genes of the top 10 up-regulated and down-regulated circular RNAs associated with pediatric dilated cardiomyopathyIFI27ORM1ORM2ANXA3FRAS1PLBD1C5orf32MLLT4CPS1FEZ1CXCL5PPP2R1AMBD6YES1AGAP1MED12LAFAP1ABCC4
Genes (18): PLBD1 CPS1 FEZ1 AFAP1 MBD6 CXCL5 FRAS1 MED12L ORM1 AGAP1 ORM2 YES1 IFI27 ABCC4 ANXA3 PPP2R1A CYSTM1 AFDN

Column: Table_2.XLSX-Sheet1-GeneSymbol
Caption: up-regulated and 159 were down-regulated in the PDCM group compared to the control group (**Supplementary File 2**)  Differentially expressed mRNAs in pediatric dilated cardiomyopathy  Click here for additional data file
Genes (575): PNPLA1 AMN1 PLA2G4A AGAP1 B3GNT5 COLQ HOXA10 TANK NPHS2 VCPKMT DDX60L ZNF850 PRKCQ DHRS3 PTX3 SENP6 FEZ1 WASHC4 STXBP3 ARID4A HOXA7 CLIC2 PACSIN1 LTBP3 COMMD8 SLC71A2 C10orf120 SLC25A37 SARM1 SPRY4 TOP1 STAG3 TXLNB DNAJC13 VAV3 EMC2 EPHX2 USP32 PLA2G7 GGH SHTN1 PITPNM3 PTCD3 TRIM6 EXOC6 SULT1A4 BACH1 HPR CACNA2D2 LAPTM4B CASP5 BOD1L1 PGPEP1 N4BP2L2 AMOT PDE2A CWF19L2 DHRS7 SPOPL SIPA1L2 PDE4A PRRG1 KLHL14 USP11 BEX1 HIVEP3 TLR3 ARID4B ALOX5 NF1 ADCY4 RPAP3 RGPD1 SDHD POMC CATIP ZEB1 CRPPA GABRR2 DSE PRDM5 GALR3 FCGBP PTPN12 SHOC2 COL7A1 KCTD18 ASPH RPGR STK3 ERBIN ST8SIA5 ARMC3 AFF4 EPHB3 CYGB TNFSF13B GPR20 HERC2 RNF225 TANC1 IL1R1 TMEM135 SLC26A8 MAL NMI CASP4 TNFAIP6 FAM229A TLR2 CCM2L CLCN4 BAZ1A BIN2 RPL27A MRGPRG ZNF182 DOCK7 TLR5 USP25 TBCD PDZD8 BRCA1 HYCC2 ANK3 DRC8 SUCLG2 JMJD1C DNAJC30 CTAGE4 HSD17B4 KLHL2 GPIHBP1 SUN5 TBC1D31 FCER1G SEZ6L CCNG2 LILRA5 ARFGAP3 TLR4 LONRF1 ATG3 SIRPB2 PROK2 MAP3K2 MS4A2 PPP1R12A BTBD10 RILPL1 IFNAR1 CYSTM1 TLR6 MBOAT2 ZNF776 KBTBD7 PIK3CA MSRB2 ABITRAM DCBLD1 SPN SF3B3 INSC PRDX3 LOXHD1 U2AF1 RALB TCF7 SOD2 BAMBI ENTPD1 BMP7 FAR1 TXN DHRS13 NAB1 FAM209B SLC36A4 VNN2 BCLAF3 ZNF281 ZFR2 CKLF LGR6 IL1RAP ALOX5AP PRELID2 WDR33 GPR68 ZNF350 LACTB OR2D3 AFAP1L2 GALNT7 STAMBP SEL1L CHI3L1 MAK MAP3K20 SLC22A7 ADIPOR1 MCTP2 HRH4 ARPC2 KCNJ15 ACSL4 HMGB3 MSR1 FABP5 HSP90B1 FBXO30 TMEM50A CLK1 CADM4 DPYD LRRC70 SNX3 CPQ TFAP4 OPN3 LPCAT2 MUC4 PRKCA ARHGAP24 PIP5K1B BCL11B CHURC1 ADAMTS4 GPSM2 PFKFB2 MAP3K13 BEND7 KIAA1671 GATA4 ST6GALNAC3 PIP4P2 FAM76A TREML2 H4C12 GRB10 BASP1 DCAF12 ORM2 CAND2 SMC3 MAP2 GGACT UBLCP1 TMEM174 BBS9 AAK1 CCDC102B FBXO36 BMP2K KMT2A CREM RNF125 CD1A SOCS3 APBA2 SFMBT2 BCL9L LAMC1 RBPJ JAK2 MC1R USP15 SIRPD RMI1 NPC1L1 EMB SNX13 SBF2 ROPN1L COPZ2 MAP2K6 TMEM240 QPCT PRSS33 SKIL STAG2 TIFA GBP3 CFAP70 ASAH1 UBE2C CEP19 RAB38 MTMR6 SQOR ZNF567 ZNF493 NLRC4 TSPAN2 CRYBG2 RAP2C COL13A1 BMPR1A CTNNBIP1 NME8 WDFY3 DGKQ OLAH WHRN ANKRD22 LRWD1 TMF1 MAN1C1 FGFR1OP2 ECT2 GDF15 EAF2 TMEM154 ARVCF KAZN ZMAT4 ASAP3 EML2 CHMP2B BHLHE41 SCD5 FPR2 ELK4 ECRG4 TAB3 IGF1 ACSL1 USP8 GABPA BEGAIN STX11 CEACAM1 TMEM45B ACSL3 GPN3 ZBED11 GFOD1 GK SPNS3 CAPZA2 GNG10 DYNLT3 ITPRID2 TFEC ME2 FCAR PFKFB3 GPR160 SDK2 HP CD177 KRT23 ANTXR2 ODAD3 FBXO32 SLC22A4 CLEC4D P2RY13 ALKAL2 IRAK3 E2F1 MYZAP NPL CTBS ANXA3 CAPN5 MCEMP1 SALL2 H4C5 L1TD1 NBN ZNF112 GPR150 RBM7 C2orf76 CREG1 NFATC3 ZNF267 LIN54 PARP9 OLFM1 RNF13 SOS2 SAMD9 HPSE RRM2B FAS SCGB3A1 MCL1 PYGL ZNF654 MBP TRMT1L ABCA3 SMC1A SLC16A10 RBM47 FAM8A1 SFRP1 ZFYVE16 PCMT1 ZNF792 LYRM1 RNF216 ANXA8L1 RGS16 ZHX3 MYL4 GALNT14 CCDC170 CA4 H4C8 KIF11 TLR10 CUL4B CCPG1 TUT7 DDX11 CCDC144A CDH1 FZD5 DDIAS CLEC1A RNF145 LXN CEP135 WBP4 RBM26 RNF146 PTEN RPH3A POGLUT3 SCLT1 GALNT17 MITF LSMEM1 HSD17B11 ELL3 TLR8 PKN2 GM2A RIPOR2 MTHFS IVNS1ABP TMEM120B POC1B MYO1B SAMSN1 WDR26 ABHD3 XKR6 SIGLEC1 RNF141 FCGR2A SCN9A H4C1 TOX2 ANXA1 OSM MVB12B GCA DNAAF11 SLPI SLK CEP170 NLRP2 PXMP4 CASP1 TOP2A EDNRA KLF6 AMIGO1 NT5DC2 NIPBL ORM1 NXF3 ACVRL1 GBP1 KIAA0040 SUPT3H CFAP58 ADRB2 IWS1 DMXL2 NEURL3 ZFTA GADD45A CDK14 AZGP1 MCTP1 BCL2A1 DACT1 AP3S1 ASPNAT MAN1A1 SWT1 GYG2 AFDN ANKRD34A FPGT EVI2A AXIN2 GUCY2C CYP1A1 KCNA4 MS4A18 ABCC2 P3H4 RP2 ERI1 CD6 LY6G6C ZNF608 CD58 RASA1 AQP9 FEM1C AHNAK RAB27A TMLHE KLRG1 MYBPH SNX10 H4C2 DEK PAX6 TREM1 CSPG4 ATP6V1C1 TLR1 PLBD1 MMRN1 SRGN DYNC1LI1 FILIP1L CLIC4 GALNT3 MON1B CARD16 ARFIP1 TMEM109 SLF1 RUBCNL IL6 RAB20 AIF1L TBK1 ZNF124 BUB1 RPP30 ACAP2 PLSCR1 FOXP4 S100A11 C12orf57 IL1B MYBL2 SEMA7A DAZAP1 SLC40A1 CYB5R4 ERGIC2 DNAI2 ATRX PCDH1 LEFTY1 SESTD1 ARL17B SPIDR SGMS1 ZC3H12B NAMPT PTAR1 WASF1 ZNF853

Column: Table_1.XLSX-Sheet1-hostgene
Caption: patients (fold change >2, p < 0.05), including 257 up-regulated and 899 down-regulated circRNAs (**Supplementary File 1**)  Differentially expressed circRNAs in pediatric dilated cardiomyopathy  Click here for additional data file
Genes (541): RGS3 KMT2A AMN1 KCNH1 CASP1 PPP1R12A SYT15 LY6D ABCC4 ZNF827 NAMPT RAB10 L3MBTL4 KRT23 ERI3 NBAS IPO11 TBCD SMC2 RPL7A TBC1D31 NDFIP2 ANKRD27 MIMS1 GYG1 SELENOI LMAN1 MCTP2 RNF216 PDE8A PCCA NAA25 SCAI MAP3K7CL PRKCA SAMSN1 GCC2 ABCD3 BMP2K FYN PTPRA ELK4 LYSMD1 ORC4 CLK1 ARL3 ABL1 AAK1 MOB1B STK39 SYT9 PLSCR1 URB1 LARP7 UBB TBCEL SMG6 HSD17B11 DGKE BOD1L1 NUP43 SPATS2 RGS6 LAT2 RTTN CHD9 NOP10 FANCD2 ROCK1 KATNAL1 MBD2 IFI27 NELL2 GSK3B HCFC1 MBD6 RIC8B PRKAR1A UTP20 LYRM1 ESYT2 ZNF609 TMEM165 SCFD1 ODC1 METTL15 CCSER2 TRRAP NUP155 SLC38A6 BIRC6 GSAP ASAP2 PLBD1 PRPF8 LNX2 CXCL5 ESYT1 MIS18BP1 EP400 PCNX2 CILK1 UBE3A MAP4K5 SMC5 ANK3 HSF2 AHNAK ULK2 DNAI4 RERE HECTD2 RB1 RBM45 ATP8A1 TTLL5 ABLIM1 JMY PHLDB2 PRDM5 NOP56 ANXA6 PI4KA CEACAM1 EEF2K DRAM1 NUP188 COG3 TBC1D19 RAP1B PHTF1 LAMB3 B4GALT6 BAZ1A EXOC2 TTBK2 PMS1 DOCK9 AGK JMJD1C EIF4G3 GALNT7 CAND2 NUP205 JAK2 SH3GLB1 WDPCP BIRC3 CSPP1 CTPS2 DIS3L2 AFG2A LAPTM4B PRPSAP2 ANXA3 MAOA MIGA1 IBTK IFT88 ZFAT CD109 KIAA1328 LARP1 PTPN12 HERC1 ACSL1 MMS19 MTHFS MUTYH EFCAB13 PIP4P2 CAMK2N1 GTF2H2C TFDP2 CDKAL1 LARS2 TBC1D32 MSL3 LAMC1 GALK2 UBR5 LPCAT2 CENPW SEMA5A LRCH3 RBBP8 SUPV3L1 FBXO7 TSEN2 TRIO ALMS1 KCTD3 SFMBT2 AFAP1 KLHDC4 CRIM1 SCFD2 ATP6V0A2 UTP15 URB2 PACS1 VPS13D ANKRD28 SMARCA5 SIAE NEO1 TPGS2 LPIN1 ROCK2 NAXD CEP72 METTL8 TANGO6 FLOT1 PDCD11 CREB3L1 HUWE1 RBL1 USP31 SQOR PHEX ZNF236 FNIP1 DPY19L1 VBP1 APLF ACACB CAMTA1 UBAP2 ZNF207 DPYD ABCC1 PTGR1 LIN52 HSP90B1 SLC20A2 UIMC1 ANKRD13C ZHX3 HEATR5B DROSHA UGP2 RINT1 HERC2 PCMTD1 SEC62 CD226 WDR4 TRIM37 TADA2A XPNPEP1 KLHL3 RASA3 ORM1 VWA8 SYCP2L SIDT1 PPP3CC GFPT1 WSB1 UXS1 PDPR RASGRF2 FTO KPNA5 ITPRID2 IFI16 EXOC6B PRDX3 RBMS1 ANXA1 CPLANE1 ULK4 ANKRD12 PRCP ACVR2A NPM1 GLDN SAMD8 LRP6 ADAMTS6 TMEM181 EXOSC7 RHOBTB3 ENPP3 ATP6V1C1 SEMA3C R3HDM1 AP3S1 CLASP2 ANKH TOP1 MTCH2 TARBP1 COG5 SLC9A9 DNAJC16 EML5 BBS9 MVB12B IFNAR1 WRN PPP2R1A ZNF573 XPO4 NLK ARFGAP3 OSBPL1A PER3 CEP76 MGA MDN1 USP36 USP10 PTPRS TXN PYGL POLE2 ZZZ3 CDH11 UBR4 TCFL5 CD59 NFATC3 NCKAP1 FEZ1 PATJ DYNC2I1 TPR POLR1A ACSL4 ERGIC2 CDK14 TTC27 USP9X AFDN MTA3 BBS2 PDK2 COBLL1 C2orf42 SYNRG MSRB3 GRAP2 ATP9B EVA1C TNRC6C PRKCH ATG14 XPO5 SETD3 LRPPRC AOPEP CYP27A1 NAP1L4 ORC5 HECTD1 PTPN4 PTER TSPO MBTPS2 FDXR IL12RB2 DRC8 LRBA KLHL2 STXBP3 ARHGEF12 HSPA9 RAB8B CEP350 HEATR1 TMEM161B WDFY3 FANCI LMO7 HEG1 GLG1 LYPLA1 PPP6R3 RGPD8 WWP1 ASCC1 HLCS HACE1 SLC8A1 MYO9A CHD1 MLLT3 CBLB SEC61B ZCCHC4 NUP133 EZH2 SCAF11 NRCAM RBM4 PRMT7 LRIG2 NAIP SEC22A PUM1 SPIN1 KIF5B CBFA2T2 GUSB AKT3 SLTM TWIST2 RRM1 GPATCH8 MED12L IPO9 LXN GPRASP2 SPTAN1 TRMT11 TUT4 HTT CYRIB FRAS1 FOCAD QRICH1 ANAPC1 ZCCHC7 SLC38A1 GTF2I PHF20L1 DHX35 BORCS8 HOOK3 SAP130 ILF2 RPLP2 KANSL1 MPRIP TAF2 SUCLG2 MTMR7 CEP170 BMPR1A TENT4A POLA1 MAP2K5 KNTC1 UBA2 ADAM22 DYNC1H1 RNF213 TC2N ACSL3 MORC2 NRIP1 AXIN2 ZNF608 TBL1XR1 CASP4 ABCB1 ORM2 H2BC12 FN1 ATF7IP2 FBXO32 AGAP1 ALKBH8 S100A11 CCDC91 NOL10 ELP3 ACOT9 ARIH1 COG7 C2orf76 PRKDC MYO19 PPID TTC39C NBN GBE1 ZNF792 NUDCD3 UBE2J1 ARHGAP10 PDE4DIP TOP2A SULT1A2 SMYD3 DLG2 MISO1 LONP2 RAB27A DENND4C ACACA ASPH SNX9 GK RCL1 EPB41L4A CYSTM1 N4BP2L2 ZMYM3 ZNF343 PSAT1 FARS2 MCTP1 KLHDC1 DMXL2 DHRS7 NPC1 SLPI SOD2 RPS20 LMNB1 TMEM131L ABHD3 KDM1A PTCD3 CDC123 RSBN1L FAM169A RNF157 UTP4 CDC14B FARSB SIK2 SYTL2 CNST MAN1A1 CLIP4 ZW10 SF3B3 SERPINF2 PIGN WASHC4 CPS1 ICA1L BAZ1B YES1 SHQ1 TMEM245 STK3
